Paper: PMC10352135 (part 2 of 3)
Source: Rummagene, which extracts columns of genes from supplementary tables. Genes are given as human symbols even where the study used another organism, and not in the table's order.

Column: 41594_2023_1016_MOESM4_ESM.xlsx-Sheet_1_-_line116PosDistalGenes-Alus_H3K122ac_DistalGenesHg38
Genes (2385): FHOD3, PP2D1, FYB1, LRRC7, SSB, NUP205, SSH1, FAM184B, NDUFA12, NIN, MYH3, KHDC1, TBXAS1, RSPO2, LARP7, CAP2, MED17, COL26A1, DCLRE1C, TRIM2, RREB1, FZD9, POLR3A, TEX11, DAGLB, S1PR3, CA3, PLD6, MIPOL1, ATL2, TRAP1, FAM171A1, NMT1, SNAP91, NDUFAF6, SPG11, RELCH, MYO9B, SLIT3, FAM153A, RIF1, DOCK4, GYG2, ACKR2, UEVLD, GNAI1, GNL2, CDC26, CEP290, SOX30, MPZL1, NUP153, NDUFAF5, KIF2C, INTS6, KIAA1217, AHSA1, XPOT, ANKIB1, AGO2, UBAP2L, XRCC5, POLR2A, TESK2, WDHD1, TMTC2, LMBR1, KIF7, MAP3K4, ABHD18, TRPM3, GOLGA3, CCDC171, TAFA4, HECW1, RCBTB1, NXPE3, KCND2, PIGZ, THRA, BRPF1, NID2, ERICH6, ZC3H7A, PCBP3, PPIL3, DNM1L, ZNF365, NAV3, BAIAP2L1, HINT1, C21orf91, SNAPIN, ZNF543, CRAMP1, COLEC12, KIF20A, CNN1, KRABD1, UTP6, PPIP5K2, NSMAF, AMPH, ACTN1, DENND4C, FSTL4, LUM, DNAJC13, TPST1, CATSPER3, BRD7, GFOD2, TVP23A, UBR3, NUP98, UPF2, ASZ1, KDM2A, DBP, PELI1, HDGFL2, EIF3B, TMEM9B, TULP2, SMOC1, PDCD11, DGCR2, FBP1, NIF3L1, STAMBP, ZNF724, AGBL1, MSH3, TMEM14B, CDH13, NQO1, NPEPL1, ANKRD55, KPNA4, IARS1, CDH12, PTK7, VAV2, DPP3, SCMH1, EML5, ATF7, TTC7A, CNP, RBBP5, TMEM267, ELOF1, SPTLC2, PI4K2A, ST3GAL6, NCBP3, ASCC2, PDZD8, MARCHF1, NCOA2, SMARCA4, CEP128, NUDT4, EML6, MCM5, JMY, RAB5A, ADAM23, FRYL, CSHL1, FBXO34, TNFRSF21, SLC20A2, FARP2, ATPAF2, SLC27A2, CRIM1, ZNF410, B3GALNT2, GFRA1, UNC13B, PTDSS1, KMT2C, ATAD3A, CELA3B, SMARCAD1, ZGRF1, ZNF8, FIRRM, TRMT44, COIL, RBFOX1, BCR, ESRRB, OR9Q1, ADM5, FBXL17, C2orf42, BBOF1, CRIP3, GALNT8, POLE3, GOLGA5, SEC61A1, EAF1, TAF6L, XPR1, PTPRA, SCP2, KIF17, NUP188, MYO16, LRCH1, FDX2, SLC45A4, CCDC81, FASTKD1, PRC1, COMTD1, HBP1, SNX10, MYH15, HAMP, PLB1, RTCB, RBM6, PARP4, BLTP2, C3orf62, PCYT1B, PGM2, ERBB3, UBASH3B, CROCC, DYNC1LI2, MSRB3, RPN1, KIAA1958, MEGF8, MTOR, ARSG, FILIP1L, MAPKBP1, LDHA, AKTIP, MREG, PHC3, ABTB2, NLE1, ATXN1, ITGA9, MYH13, MTTP, AP3S2, SLC22A5, EFCAB5, TBC1D12, SORCS1, BRCA1, IWS1, ACTR10, PTCD3, MYO10, ZNF644, KCNA6, ATXN2, DZIP1, UNC45A, SMYD3, RYR1, MMP2, OPN3, PUS7, RUVBL1, IL12RB2, WDR5, HIGD1A, PRPSAP2, KAT14, MARCHF10, TPD52, EIF2D, PAK3, MMP23B, DENND5A, ZBTB35, CARMIL1, RBM27, ATL1, RAF1, MRPL17, SLC14A2, KANSL1L, TYSND1, FGD6, ERCC1, ANKRD28, GOT2, NAE1, RAD54L2, TDG, CTRB2, MFSD8, RC3H1, UNK, UST, DRC9, ZNF765, NOL9, MORN1, PRKDC, STXBP1, VWA8, JKAMP, ERCC3, ABRAXAS2, CDK13, GPC6, VCAN, NUP35, THSD7B, RBMS3, ADAT2, DENND1A, CA5A, MPP4, SPAG1, ELMOD3, PRMT3, KTN1, UBAP2, SLC25A53, REV3L, RBPJ, ACAT2, PPM1D, TM9SF4, CFAP54, DRC10, CDH18, ACADSB, POLD3, SPNS1, NCOA5, CFLAR, CEP164, RPS27L, SATB1, NDUFAF2, MYO1B, CFAP77, TCP1, KLHL20, MCM6, TAF3, SLC12A6, LURAP1L, TUBGCP4, GRHL2, DNHD1, ZNF750, TYW1, SPTLC1, CNPY2, HMGB1, SESTD1, NSD3, ANKRD13C, RNF213, NOL11, FAR2, THBS4, SLCO1B3, LRRC8D, MKRN2, TMEM145, SLC19A2, ALPK1, RNLS, DYNC2H1, KCNK10, SLC4A7, CEMIP2, ANXA10, IGSF10, TARBP1, HKDC1, SEC23A, TBC1D32, QRICH2, ABRA, TECPR2, AMDHD1, DLGAP1, CHCHD6, AHCYL2, MYL12B, FTO, TRIP12, SFMBT2, SLC25A33, ADK, ADAMTS2, NUCLEOLIN, SHOC1, NT5DC2, CAPZA2, SLIRP, F2, SLC35F1, WBP1L, DPY19L3, CDV3, EDRF1, CFAP43, IMPA2, TGS1, AK1, TMEM265, INSL6, MED1, PHACTR1, UNC5CL, VPS16, ZDHHC24, PWWP3A, MTARC1, CHD2, EPB41L5, ZNF236, MAP2K6, RNF10, DNAI7, SSX5, EVI5, VPS35L, TANC2, CBS, MTR, SLC23A2, BRD8, PSMD11, ABHD6, ZNF83, LAMA1, GC, SATB2, NBAS, RPL7L1, DIAPH3, UTRN, CCDC174, STXBP4, YIPF4, RBMXL1, HECTD4, BTLA, PSD3, SEMA5A, ACAA1, CNOT9, RSRC1, PIGL, OSBPL9, HAUS6, GAREM1, FGL1, RORA, PIBF1, TMEM231, RCOR1, XPNPEP3, AOC2, TRIM66, DARS1, CDPF1, MAP4K2, SLC37A3, MRTO4, C6orf58, LIPE, KHDC4, GPR107, SLC35E3, MAPKAPK5, RBMS2, XRCC6, LUC7L, TANGO2, CRYGB, SLC12A1, FKBP1B, RNASEH1, EML4, WDR64, NEO1, HLCS, NARS2, MCPH1, ZNF346, KXD1, RAB8A, VPS35, MRPL57, DHTKD1, PPP2R1A, PKNOX1, CDKL3, ULK4, NRXN3, PSMC2, ORC2, NELFA, APELA, NISCH, OSBP2, SMC3, DCUN1D2, MAP4, TTC7B, POLR1A, BRK1, CEP192, YIPF6, ZNF575, PLEKHA8, MED12L, FAM227B, OGDH, TRIP4, ARRB1, METTL9, GSPT1, SUN1, OSBPL10, COQ5, PTPRO, BAZ2B, KDM2B, PRMT8, HSPA9, SERGEF, NUDT4B, VPS13B, ECHDC3, AK2, NEK11, PPP2R5E, ADGRL1, NR2C2, CD160, ZNF496, ATG7, SPTAN1, MTHFD1, IFT74, STOX1, SLC52A1, GSK3B, SPPL2B, MACF1, ANKRD13B, C12orf56, RNF38, RBAK-RBAKDN, SPATA6L, RGS5, THSD4, ZNF106, MCOLN2, CATSPERE, ZFYVE28, TENM3, ZNF384, SPTB, PSPH, TMEM181, MTARC2, KIF13A, HEATR5B, FES, POU2AF1, RABEP2, MECOM, TMEM31, PTPN4, WDR33, ICE2, GRIA1, XPO7, PWWP2A, ARIH1, ZNF587B, MMS19, VCL, GPC5, VSNL1, MYBPC1, DDX10, SPPL2A, UGGT1, SNRNP48, HUWE1, ARMH3, FAM228A, GEMIN2, CMYA5, PKD2L2, KRTCAP3, LDLRAD2, CHP1, TBC1D5, DDX42, SETDB1, MDM4, CXADR, NEMF, BABAM2, DTL, PARVB, TMEM143, TMEM192, RICTOR, EHMT1, CPNE9, ESRRG, DNAJC7, AKR1B10, FBXL20, SAMD3, PFDN5, ZNF652, SAFB, PRKD2, AFDN, HMCN1, SNX8, BRI3, GID4, PCSK5, MROH2A, NDUFS1, SLC26A7, CDADC1, PAIP2, CTCF, INTS8, ADCY7, SLC35A1, CGAS, EEA1, FEZ1, SAC3D1, AKR1B15, SLC30A8, LRRC34, B4GALNT3, LARP6, RPP38, AIFM2, AGAP1, USP4, ASCC1, KCNIP4, GFPT1, SIK3, MYRFL, PLA2G4C, P3H1, BLOC1S5, FXR1, IFT46, PPP5C, GPBP1L1, EVC2, TYW1B, RALGAPA1, LHFPL3, YIPF1, KALRN, C3orf52, CDC42, DENND5B, CDR2L, GALM, RNF24, LOC102724652, SCGB2A1, SEC14L1, NMD3, FUCA1, SWT1, MTRF1, RAB3GAP1, LAMC1, PRRC2B, CARD19, ZNF207, DNAJC11, ZNF217, DMAC2L, PALLD, ATP8B4, PDSS2, SNORC, TPP2, PIK3CB, ITIH2, CAMK4, SLCO1B1, WWC1, BBS1, FTSJ3, CUX1, SLC9A6, GAK, GNAT3, PPP4R1, CLCN3, PRPF3, SLC27A1, HAVCR2, PROS1, CCDC163, EP400, PPP1R9A, RMC1, LAMB4, WBP4, ARL4A, RABGAP1L, CDC123, KATNIP, AVPI1, ACACB, FAM32A, CSTPP1, BICRA, ANXA6, NDC1, PRUNE2, GGA3, TIMM44, CROCC2, COPS4, ESPL1, CPA3, KSR2, EIF4EBP3, TRIM37, BRWD3, EIF2B3, EGFLAM, KCNB2, RYR3, GIGYF2, C16orf95, DARS2, ANKRD44, SYF2, TLCD4, PPM1H, NMNAT1, SF3B1, C3orf18, CSNK2A1, SLC44A2, ARHGEF18, UHRF1, ZNF845, LHFPL7, CYSTM1, HMGN5, CDR2, SFMBT1, RNFT2, IFT38, ANKRD17, POP7, TTC3, ACO1, TMC7, KIRREL1, PDILT, CKB, ODAD4, PRKAR1A, SLC44A3, FBXO28, CD52, PPP1R12B, PHACTR4, STMP1, WDR7, NUP160, SH2D4B, SAMHD1, PTPRD, NSMCE1, ANKRD26, CCL28, DLGAP5, NEK4, TTC23L, PTGR1, SHC3, IFT172, R3HDM1, DENND10, PRDM5, TNFRSF8, CLNS1A, PLEKHM3, UBE4A, MCUB, ALAD, ZNRF3, MYRIP, LGALS3, C16orf96, TPRG1, ERLEC1, PCNX2, TENT4B, IQCE, RIT1, SNTB2, PRIM2, POLR3GL, MYOM3, HS1BP3, DUSP29, TOP2B, TRAIP, LDAH, MRNIP, WTIP, BCAS2, DOCK11, CHMP5, SUCLA2, GABPB2, CLDN19, CYFIP2, RBBP4, CSNK1G1, TERF2, USP45, STX1B, PLD1, COG5, RAPH1, RTN4RL1, ABCC4, HSPG2, STRADA, DUS2, RARRES1, RIMS2, RPN2, PRKG1, STAB1, ARIH2, ADAMTS20, ZZEF1, MYO5C, SLC25A46, POLQ, EFTUD2, SSH2, EPS15L1, MARK3, NDFIP2, RSPO3, ZFX, HSPA4, FECH, RDX, PRKCE, RNF170, IPO7, SERAC1, HILPDA, ABHD2, METTL5, CFAP44, BRAP, CRYL1, PSMA3, GOLM2, STRN4, JPH2, FOXP1, RHBDD2, PALS1, ATP8A2, NAA60, ESYT3, GLI3, SANBR, ASTN1, GUCY1A2, ZNF653, MAP4K3, CKAP5, KSR1, FMN2, SDHB, NPTX2, CNNM4, EBF4, SPHK2, ATCAY, CNTN2, WDR43, QSER1, DDIAS, C9orf153, RAVER1, SLC9A1, RBKS, S100A6, HNRNPUL1, COG4, TIAM1, RAP1GAP2, STIM1, AP3M2, CLPB, MYBPC3, ANKRD27, SLC4A5, TTLL5, MIA2, PECAM1, ACTN2, HTT, TTC28, TCHP, RLBP1, RAMAC, ZGLP1, CENPL, OTUD7B, ETFA, SLC25A12, PAK4, ATG9A, CARNMT1, HECW2, LRRC69, SUMF1, SMARCA2, RGS7, BBS9, CCDC30, BRAT1, KDM4C, CAST, GTSE1, PCSK7, CHI3L2, EXD2, ERAL1, SEPTIN11, EXO1, ATAD2B, SPECC1L, SLC16A12, PHLDB2, AMBRA1, PRMT7, MAP7, LRRN2, RAB11FIP4, SPTBN2, COL27A1, KIF11, CLEC18A, PFDN1, HIGD2B, FBXO31, KIF2A, CAMKK2, STK11IP, PALM2AKAP2, CELA3A, DAPK1, COG7, TRRAP, MRS2, VPS11, MLH3, MOGAT1, TBC1D3H, COL4A4, UBXN2A, DGLUCY, WDR70, OTUD4, SPICE1, NFYB, DAPL1, NANS, ANO9, TMEM116, L3MBTL3, UBE4B, DNM2, GPBP1, ITCH, SYNE1, EEF1AKMT1, WDR17, EFL1, KIF1B, ARMH4, SNX15, STK38L, ZNF846, NADK, STIMATE, BMP6, NUDT2, TAB1, RFWD3, U2AF1, LYSMD4, GLDC, ZSCAN21, MTMR14, FEM1A, TRPV1, CHID1, KYAT3, SOCS2, RAB25, EPB41L4A, RASSF3, ST14, FNIP2, SLC38A10, HEMK1, ADAMTS7, XRRA1, GDAP2, FRAS1, THAP4, CAPRIN1, DIP2B, ATP2A2, NCAPD2, HYOU1, MAGI2, IL18RAP, THOC5, SCARF2, ANO7, MTAP, AKAP7, CCT3, ITGB5, STIMATE-MUSTN1, PDHX, MAP1LC3C, SLC26A11, CALN1, USP19, IFT80, KMT2A, ANXA3, DHX34, ZNF507, PNPLA8, TAF1, IGFBP2, SH2D6, ZSCAN25, NPIPB2, CDC42SE2, IFT140, POLR2F, RDH12, NF2, CYP1B1, NOL10, APPBP2, CCDC77, ANK2, MAPK10, FBXO36, RIC1, MCUR1, CECR2, SVIL, NME1, SLC9A9, ALDH2, CD36, TFRC, SIN3B, UPF1, CD80, B3GALNT1, KDSR, RILPL1, TMCC2, LAX1, NFATC3, USP43, IGF2R, ERVH48-1, PDE3A, ESR2, COG3, KBTBD4, DOT1L, ASIC2, LAMA2, PNMA3, NT5C3A, CLASP1, DIAPH2, ANO5, ZNF33A, WNK1, P4HA1, PDSS1, ANKUB1, TOR3A, RPAP2, NUMA1, PMPCB, SLC25A15, TCEA3, STARD9, ZC3H4, SBNO1, AQR, ROR2, PATL1, FAH, DPY30, CEP120, KMT5B, RAB6A, IDE, FAM222B, PPIL4, EDARADD, ZNF487, PRTG, COMMD1, RETREG3, IRF2, GLYATL1, STMN1, LRGUK, PHF21A, AP2S1, SEC16A, WWP2, ITGAE, CDK5RAP2, GRB10, FANCA, SLC9D1, COX20, TOP6BL, HS2ST1, APTX, SDHA, RUBCN, TUBA8, DAP3, PDE12, OSCP1, ABCB6, CFAP206, UBR4, VPS37C, CORO6, LGMN, HMGCLL1, MVB12B, PPP1R2, SPANXB1, PELI2, CDC23, HELZ, AP1B1, ASB6, OTUD7A, GLCCI1, TRERF1, PSMC3IP, TMEM204, SCEL, ATG10, NOPCHAP1, HTR3D, GMNC, AVEN, TGFBR1, HPS5, PI15, STAR, UBE2W, PDPK1, DCTN6, MON2, RTKN2, DOK2, STAT5B, RERGL, RASGRF2, MRPL22, BLTP3A, RTRAF, ACLY, HEATR4, PNPLA6, TNPO2, AFF3, SYNJ2, TBC1D7-LOC100130357, GTPBP1, ADAMTSL4, GON4L, PFAS, CCDC175, ZNF398, TNKS, METTL13, RAPGEF4, WSB1, POU2F1, BASP1, CHST5, EIF4B, TCOF1, DOCK8, DEPDC4, MAP3K2, SRSF11, JAM2, MAP3K5, DNAH1, PPFIBP1, CHKA, CBR4, UBAC2, RUFY2, NALF1, SCN7A, TSPAN1, HDLBP, BOLA2, DOCK5, SYN2, USP37, SEMA6D, AP4S1, TNRC6A, ADAMTSL3, PCBD2, GLMN, PDE9A, GABRB1, TNIK, RAPGEF1, GPATCH8, SNX6, CNTNAP4, NXN, CPEB3, FCGRT, RBM8A, TLCD4-RWDD3, ZMYM6, ETHE1, HOOK3, NRCAM, SLC25A20, TIAM2, NECAP2, TTBK2, TMEM91, RUFY1, GTF2F2, MYO1E, DPYS, CDKAL1, CLTRN, NME1-NME2, OSTM1, FCHO2, IPO11, TOMM20, MFN2, FAM228B, ST6GALNAC6, CASR, RFT1, TRPM2, SNX29, GEMIN5, GPN2, NLRP12, TTC6, BCAS4, SLC35F2, RNF31, SCN2A, CD1A, KATNBL1, DDX21, TMEM108, ADAMTS3, PTPMT1, FASTKD2, ARHGAP35, RNF216, FBXL4, FARS2, KANK1, C21orf140, G3BP2, GATAD2A, SCRN1, ACYP2, PREP, FAM161B, GDA, ATP1B3, FAM174B, EIF3D, MORC3, DYNC2I2, METTL4, PCLAF, CACNA1A, BCKDHB, RAPGEF6, SLC2A13, ATG16L1, LGR4, FPGT-TNNI3K, NNMT, ANAPC7, SMG6, C1orf21, SMARCC2, SMC5, NUSAP1, ABLIM1, SCAMP5, UBE2D4, EPS8, ZMAT4, PDPR, DLC1, SUMF2, CYP2F1, ZDHHC14, RBM5, DACT1, PRRC2C, ZHX1-C8orf76, TEX53, CNNM2, VIPR2, RPF2, ANKRD33B, CACNA2D1, ROCK2, NAPG, ANO1, STAT5A, ATG13, RXYLT1, RAD52, FAM13B, ERC2, TICRR, DYSF, ANKHD1-EIF4EBP3, FAF1, ZG16, H1-8, ADGRA2, TRIM61, RNF214, CHRM5, CPE, FHL2, TXNRD1, GPAT4, DOP1B, IGF2BP2, ZBTB8A, SLCO1A2, PIGU, DHX33, MED24, MORC2, VPS33B, ZNF614, SNX30, AP2B1, LARS1, MCTP1, C8orf76, MECP2, IPO9, ILRUN, RAB22A, WBP11, KCMF1, PRPSAP1, USO1, EXOC7, PEAK3, USP34, CDH3, EI24, PKD2, GMPR, UBN1, AP1G1, GALNTL6, GLB1L3, LMNA, DHX29, RNF13, PIGO, NEK2, BUB1B, INVS, GPRIN3, TMEM182, TMOD3, EFR3B, SLFNL1, FBF1, SF3A3, CABIN1, HERC4, SPIC, NSD2, UBE2U, NRBF2, YME1L1, NEIL3, PPL, PRKACB, GNB5, ZNF609, DERL1, XPO5, INO80D, SASH1, CTPS2, TNPO3, CIT, UQCC4, BCKDHA, PRTFDC1, PBRM1, NCOA7, TPR, SMARCA1, NPIPB12, CLEC16A, MLXIP, CCDC181, MDM2, MAGI1, RGS22, CALD1, MEAK7, HACE1, SLC12A3, HK1, HSD17B6, FRMD4A, MTHFD1L, MRAP, KIF13B, ASB3, BEND7, PLOD1, ITSN2, GLG1, ATAD3B, NUP155, STK32B, CTTNBP2, VEGFC, EXOSC10, WIPI1, RAB10, HERC1, CASP10, GABRA6, CSMD2, VCPKMT, ELMO1, RASSF8, LARGE1, TKTL2, GCN1, ANKS3, ING5, NAALADL1, HEG1, KCTD13, KCNS3, ELOA, ZC3H6, HIPK2, C15orf40, STX3, TRAPPC6B, SMG1, KATNA1, DENND2C, CELF6, DCAF8, RSU1, IQGAP2, SSX1, PCNX1, NUP43, SHISAL2B, RSL1D1, STK4, ITGB4, MACO1, RAPGEF2, CSNK1A1L, TEK, RAD51D, NEBL, ATP10B, RYR2, RPAP3, ARHGAP32, CBFA2T2, KDM3B, ADCK1, FPGT, C12orf75, ATP7B, PI4KA, ACAD9, SCAP, BTN3A2, SLC11A2, RBFA, SRCAP, EPG5, RAD50, AOAH, NPAS3, PICK1, ASAP1, RIN3, CDK5RAP3, CELF5, YARS1, TBCE, FANCD2, SNRPE, SEL1L3, OGG1, SLIT2, RBM28, PDE4D, TFEC, CPN1, COPB1, ADAMTS18, SFXN2, PIAS1, ALDH5A1, TCERG1, TGFB1, SYNC, NAV2, PRELID2, PLCE1, SYCP2L, MPHOSPH10, TBL1X, CCDC93, SLX1B, ARMC2, ADGB, PTGER3, ALPK3, NR1H3, PREPL, ZFPM2, AAK1, TRAF1, SNTB1, PTPRS, HAUS7, KLHDC1, TANK, NDUFS3, TJAP1, SORT1, QSOX1, PIP5K1B, CA1, PDK1, ZER1, PATJ, KDM5C, MMRN2, THRB, ERC1, FRMD5, PIGH, AP4E1, TSLIG1, CEP68, DCLK1, MTA3, MRPS31, UQCC1, SETD5, CLEC18B, YEATS2, SHANK2, SLC22A8, SLC7A1, ANAPC5, JAKMIP2, RWDD3, ACAP2, ATP11B, SHB, ELP2, CXCL17, TTF1, IL40, UACA, RIOK1, CATSPER2, PIEZO2, SLK, POLR1C, EPRS1, C6orf89, LACTBL1, RANGAP1, SLC26A5, ARFGAP2, IPPK, GPR142, ITPR1, WDR45B, DZANK1, USP8, HHLA2, FURIN, PLCB4, SLC9C1, LARP1B, CAMK1D, H3C12, CLIP2, CUX2, C4orf36, ZMYND8, ZNF445, MKLN1, ALG1L2, C1S, EVPL, NKAIN2, SETX, KLK15, STK3, HDAC2, TRMT11, RESF1, SZRD1, AGBL2, CEP112, MLYCD, PHKA2, TCP11L1, CHD1, PRCP, SUGCT, SKA3, NUCB2, TLDC2, AP3M1, CPSF3, ZC2HC1B, CPNE3, LMNB1, KDR, NFAT5, HSD17B11, LZTFL1, KBTBD7, AHCTF1, SYNGR2, CERS1, MEF2A, FAM117B, GPHRB, CUBN, CASP8, TBC1D4, LRRC49, NPC1, ZCCHC8, CWC27, MIX23, TAOK3, CEP85L, THRAP3, SYNE2, TIAL1, UNKL, SCFD2, ENOSF1, FYCO1, DDX55, LIAS, PPM1E, BCO2, ARMH1, FMNL2, BBS4, NUS1, NPIPB15, PROSER2, PKD1L2, MRC1, SRP72, APOO, UBR5, POMT1, SLCO2B1, ITPA, GRIA4, MRPL13, SEPTIN6, HIBCH, PLAUR, APBB2, ZFP42, SPZ1, AMHR2, GPR137B, VPS13D, PIK3C2G, TRPC5, TGFBRAP1, ARFGEF3, MYBL2, DHX37, P4HTM, TLN1, EVI2A, ULK2, CRPPA, SND1, STAU2, UBOX5, HSD3B7, DMAC1, TXNL4A, BPIFC, SPAG9, TNFRSF13B, NT5M, MROH9, OSBP, PATL2, ZMAT3, NAT10, SNW1, SYN3, ZDHHC7, EPC1, NID1, CRTC2, TIA1, MYG1, SEC23IP, AMZ1, LRP5, DUSP26, GZMH, CELF4, SCTR, CAPN5, TMEM242, AFAP1, THG1L, KDM4A, NMT2, UCK2, TXNDC11, MELK, ALKBH1, RPL37, SENP5, INSR, PTK2, PIGX, DNER, CDCA8, FLCN, SENP1, WDR59, BIRC6, IL4, MDN1, TTLL1, CFHR4, VTA1, REV1, SCAPER, NEDD4L, SLC17A8, KAT6B, CACNG3, CLIP1, TMEM223, SLC1A1, TBC1D1, LRPPRC, DLG2, LRIG1, TMEM131, NUFIP1, ZRANB3, SH3PXD2B, PARP1, F2R, METTL6, POC1A, AFF1, CASTOR2, AVL9, ECE1, TFCP2, DOCK2, CBX1, RGS21, DENND4B, LSAMP, NUP107, CLCN6, KCNK2, DCK, PTPRM, FNDC9, ZC3H11A, PLBD1, OSBPL11, ARK2C, TSHZ2, PEX19, POR, ARFGEF2, ACE2, SUGT1, GKAP1, DAPK2, TNIP1, SEC24A, HUNK, TAF1D, HAUS8, KCNMA1, MBNL2, PPCDC, UBXN4, HJURP, ZW10, KIAA1671, OXR1, MCEE, CS, NOM1, SPI1, SPINT1, SNX24, PTPRJ, NF1, PSMA8, ANKS1B, ESRP1, VAT1L, INPP5B, SNRPC, FRMD4B, DLEC1, SERPINE2, INTS7, PIP5K1A, FNBP4, SCPEP1, SF3A1, ALKBH8, IRF2BP1, PLEKHG1, GAS7, TMEM186, AKAP13, SLC25A26, ZNF490, NT5DC3, PEX26, METAP1, PDZD2, PHKG2, NEK1, MGLL, KCNK5, RAB27A, LOC102724594, PITPNC1, RAI2, NEXN, NCBP2AS2, PIGN, OGT, TNNI3K, EHD4, FDX1, SAE1, LTV1, ATP9A, MLXIPL, LARP4, ZFR, APLP2, ASTN2, CEP126, KDM4B, CC2D2B, MAST4, EPHB1, WASHC2C, DNAJC2, GNPTAB, IQGAP1, HCLS1, ACTR6, EPM2A, APC, MTUS2, POLR2D, TFDP2, RP9, SHISA9, LPL, CDKN3, FKRP, TTBK1, EYA2, KAZN, MECR, BRAF, GPHRA, SLC13A4, CPT1C, EFHD1, CDK11A, MAP3K7CL, DDX19B, CRYBG2, CEP135, COX14, KIFAP3, RELB, TLK2, CRYAA, DNAH12, ZNHIT6, PVR, VMP1, SDHC, ZC3HC1, NIPSNAP2, PCCA, NBPF12, TRIO, GMCL1, MPRIP, ZNF805, HERC3, VTI1A, SHLD1, ERCC8, PKN2, C8orf34, EFCAB8, EIF4H, ANK3, GRXCR2, FARP1, BSCL2, UTP20, TRPM6, BCL7A, NDC80, AARS1, ZNF587, UBE2R2, ANKRD2, CYP20A1, CDC50A, ST8SIA6, ZBTB25, SKIC3, SORD, LRRFIP2, PTGR2, SRGAP3, GCNA, ARID2, PHF20, ARHGAP28, STYXL1, ARHGEF2, DCAF12, SAP130, RRAGD, ACSL3, TCF4, FBXL18, PTPN21, SHPK, HS3ST3A1, NTN4, CLTA, ARF6, ABCE1, D2HGDH, PSME3, CTH, POP5, SMG5, ZCCHC17, LDLR, ADCY3, CCAR1, CD109, SMC1A, ZNF254, MTREX, ME1, CSNK1A1, RASGEF1B, SLC35E2B, ITGA6, EZH1, MLLT1, EMC1, ZC3HAV1, GGTLC1, BCS1L, C1QTNF3, MCAT, ZFR2, AQP11, SRPK2, RNF168, ZFHX3, SLC30A9, TENM4, ARHGEF3, NRBP1, RAB31, GALNT7, DCPH1, CSMD1, MFGE8, ANKS6, DPEP2, DDX19A, POLR2B, FLNB, HEXA, DNMT1, KRIT1, SARS2, USP50, EIF3L, SPTY2D1, INTS9, FERMT1, CSPG4, ALDH1L2, GAB2, DDX46, ECHDC1, MTBP, UHRF2, WDR87, KIF3C, ANXA11, FGD5, PAAF1, RNF8, IQCH, MTMR12, PFKFB3, SLC25A51, CNOT4, MYB, CNGB3, MCM2, KLHL27, EIF4G3, SEM1, CIMIP5, KIF27, KLHL18, DCBLD2, MAP1LC3A, PDE1C, MOB1B, CACNA1D, CA11, HERC2, NOC3L, INO80, KIDINS220, PITRM1, MATN2, AGFG1, MOB2, PAN2, SETD7, MRPL38, INPP1, PTCD2, OSBPL3, SULT1A3, PLEKHH1, VEZT, TRAPPC9, TTN, URB1, KIF20B, TANGO6, POLE, EIF4E3, RADX, ABL2, CBX5, CCDC73, RXFP1, EIF2AK3, SMARCA5, LIPG, HACD1, MAP2, SLC44A5, METTL2B, RIPOR3, STX1A, PABPC4, COL14A1, SLC35D1, PMFBP1, NBEA, MOCOS, RABGEF1, P3H2, MCC, BMP3, NOL8, ZCWPW2, FDFT1, THOC3, DYRK4, KIAA1549, SF3B3, MED28, SFI1, HIVEP2, DRC12, ZMYM4, CADM2, HELLS, DMGDH, CAMKK1, PTPRQ, BMP8A, CFAP251, BICC1, CTNNBIP1, NCS1, BRD3, PLCB1, CAPN12, PI4KB, UBE2F, FRMD3, DENND2A, MADD, YARS2, MOB3A, PLPP5, MAP3K12, STOML2, DYNC1H1, FNTA, NCBP2, ARPIN-AP3S2, ELL, ADAMTS17, DNMBP, ENGASE, ESR1, TRMT10A, SLC33A1, H2BC17, ITPRID2, NOX3, SMURF1, RALGPS2, CUL1, ZNF142, NUP85, SLC27A4, C8orf44-SGK3, SAMD8, STK31, ATG5, METTL16, NEK10, SCYL2, CDK12, GRIP1, TXNDC15, PRORP, SLC29A3, POFUT3, PRSS23, SPIRE2, COQ6, GRM7, JADE2, PUS10, CACHD1, LIMA1, PDS5A, DNAAF4, GPHN, TMEM39B, STAG1, GOLGB1, TOGARAM2, LZIC, TTLL4, DCDC2, TBC1D22B, GPR75-ASB3, H2AC17, NBEAL1, TRAT1, LIG1, GRAMD1C, PMM2, CMTM8, ACBD5, OXNAD1, DNA2, CTHRC1, RELN, CDCA5, HEATR5A, ELAC2, SLC16A14, GTF2IRD1, THADA, MED23, TEX2, ZNF318, OAF, SRA1, TRIM14, KCND3, LDLRAD4, PBLD, BCAS3, CELSR1, CAPN1, MORC1, CSDE1, DDHD2, ATP6V0A2, ZNF786, TAF4B, SHE, KDM5B, CNIH1, TOMM40, BACE1, USP54, PHLPP1, ZNF695, ZNF565, ACP2, WNT6, LCMT1, CNST, ZFYVE26, AZIN1, SETD2, PEX7, HHAT, HIF3A, APPL2, ABCA1, BPTF, CLASP2, TP53BP1, MIGA1, ZNF607, TRPM7, CEP44, ARHGEF12, CFH, TXNDC5, KLF3, SLC25A14, ALG14, N4BP2, ANKFY1, FAM162B, ACADS, MEMO1, KIF16B, VDAC2, POC1B, USP39, CDC73, WASHC2A, SIMC1, FAM86B2, CUL5, UNC45B, PSME4, FGF7, STAT3, GIT2, LRP4, MARCHF11, SETD1A, IDNK, PLXDC1, ROBO1, CNOT1, CMSS1, ACAD10, EYS, TBC1D31, SLC6A15, DISP1, SLC43A1, ARVCF, UBE3B, DIO2, USP13, HYCC2, TMEM131L, FGF13, PDCL

Column: 41594_2023_1016_MOESM4_ESM.xlsx-Sheet_1_-_line116PosDistalGenes-Alus_H3K27ac_DistalGenesHg38
Genes (666): H2AC13, ACOT7, GPR176, H4C9, PRDM10, CELSR1, ZNF425, POLR3GL, ZNF121, NR4A1, RPN2, CCDC107, FAM234B, HNRNPH3, IFNLR1, PFAS, ARNT, ZNFX1, PACS2, CARMIL1, USP10, FAM168A, HEATR4, PIP4P2, HMCN1, USP42, NUDT4B, WARS2, ZNF706, DOCK3, POLE2, SPA17, PBX1, C12orf57, H2AC7, PPIL4, MAN1C1, CACYBP, LEFTY1, IFRD1, CHRM3, MROH8, RGS7, WDR33, ARL6IP1, MTHFD1, PTGR2, SASH1, FUBP1, CARM1, FABP6, ADPRS, DLGAP1, SEMA3G, HNRNPF, SLA2, MYADM, GSTZ1, SIL1, UNG, PLCH1, EPHX3, ADA2, WASF2, FOXK1, ZNF114, HSD17B6, ZNF724, MBNL2, C1GALT1, EIF4A3, TESC, PALLD, H4C13, ABCA1, VRTN, ERI2, GPRIN3, SIAE, GTF2I, SCAP, RHPN2, DTNA, TEX14, ELP6, PRKAB2, PLS3, P2RY14, GSG1, TIMCC, TMTC2, RMI2, PLIN2, TAT, APOBEC3D, H2AC15, DAPK2, FZR1, PPP1R12B, SNW1, DDX23, ERC2, DDX17, H4C8, GALNT17, PIP5K1B, SIPA1L3, CDC14A, FBXO40, PBLD, CUX1, RABGAP1L, TMX1, FUT8, SEPTIN9, FOXP1, FXN, TKT, TPRX1, PPP1R37, UBAP1, SLC1A5, CACNA2D3, RAI14, TP53I11, ZNF483, H2BC17, RCC1, CP, RRP7A, HERC5, SERINC5, SIRT1, RAB30, MICOS10-NBL1, HPN, MSRA, HNRNPLL, PKMYT1, SHPRH, LRRC2, CLASP1, GNAI2, ZNF397, CNBP, H3C4, SNRPG, LRFN3, PLEKHJ1, ARHGAP31, H2AC17, DNAAF10, CYP20A1, PCDH11X, MCTP1, DOT1L, ACSL3, TMEM223, CDS2, BMPR1A, KRT8, SH2D6, H2BC12, HMMR, SOX13, TNFRSF1A, ANO10, SLX4IP, MCM9, LOC102724652, RERE, ZBTB8A, PBDC1, ABHD5, RSPH6A, HSPB8, QSER1, ZNF561, TFE3, NXF1, MOB3B, GORAB, MATR3, ATF1, CLK1, FBXL17, NUDT2, HSPA9, C21orf140, CREM, ECE1, TRIM24, POLN, MRM2, FLVCR1, H2AC14, ZNF202, ZNF730, TGIF1, PELP1, MEX3C, UBE2R2, LAPTM4B, LHFPL6, CACHD1, IPO7, LRIG1, MORF4L1, KIAA1328, KIF11, NTM, RPN1, NADK, USP45, TMEM97, MARK4, CASP6, CRIPTO, PDSS2, PRELID3A, WNK1, RPL22L1, TMEM114, DZANK1, VSIG10, ANKRD39, CYP2S1, TSTD3P, SEC11A, TENM3, FBXW11, PFKFB4, MAP7, MYO10, AARS1, EPRS1, SKA2, ZSCAN2, COX14, PRKN, HES3, CADPS2, ALKBH2, FNBP1, LDLR, CHN1, SHROOM3, SART1, PRRC2B, DCUN1D3, RBPMS2, WDPCP, EMP3, ANKRD28, AFAP1, CYRIB, FOXK2, POLI, ROBO2, RPL37, DRC8, UGP2, ABCC2, CAMTA1, LIN28A, TRIM66, ATG10, PRIM1, PDK3, LZTS1, CRTC1, LARP1, RBFOX1, LRRC7, RPS15A, DENR, MRTO4, PRORP, ORC2, WAC, TTC28, MTA3, REX1BD, CD24, DNAJC8, PTPRG, TSC22D1, CHID1, RACK1, CHD2, PTGES3, TRNP1, BNC2, MAPKAP1, SRRM1, C9orf85, FGFR1, BEND3, TRIM2, LYRM1, ZNF253, ASF1A, SNRPN, ATXN7L1, MRPL38, ZFP42, H2AC11, ZNF398, H1-3, GTF2IRD1, TMEM179B, CBS, INVS, H2BC11, RPL30, FAF1, UBALD1, TSNAX, IGF2BP2, ZNF410, H3C11, CTSC, FAM3C, PSMG3, KIF5B, H2BC15, MGRN1, CHD9, DPYSL2, MID1IP1, FAM174B, IFT22, XRCC6, PPP4R1, RIF1, SMIM19, ZNF846, RETREG3, HIP1, NUDT1, H4C1, ZNF589, NUDT15, LOC102724594, ARFGEF3, CAPG, KLHL12, RAN, INTS6, CLASP2, FAM107A, ZNF852, MED17, MYO1E, EIF2AK4, RAB31, RAD52, DENND6A, PTPN6, SEMA4C, MNT, CAPN1, ODAD1, APOBEC3C, CBR4, WDR74, RBM8A, ZSCAN25, ATP9A, ALDH7A1, PSMG1, LARP7, CTNNA1, SLC2A3, HCK, CARHSP1, PTPN14, NUP205, PCED1B, TBCE, ARHGEF39, FBF1, BAZ1B, TBC1D3H, H4C4, IRAK2, FBXO28, WWC1, ADNP2, DOHH, AFG3L2, RPL3, H2BC13, CHD1L, CREB5, G3BP2, SETDB2, H3C10, SGK1, DPPA4, RAB10, PPP3R1, COG4, MINDY1, SNX9, EMC1, SNRPE, RDX, DNAJB4, COL26A1, PARP1, H3C1, C1QTNF3, NANOG, CLEC7A, DNAAF2, AXL, NFE2L3, ANKRD23, ALPK2, MYOC, ABHD11, NUDT9, VAT1L, HADHB, SDS, PATJ, POMK, N4BP3, SUCLA2, USP20, AQP8, NR6A1, LTBP1, NHSL2, TJP2, ACTN4, ZFX, ABHD16B, KCNK10, NBL1, RAB1A, C6orf52, HNRNPUL1, CCNT2, ALAD, WTIP, ABHD2, DIAPH2, PRMT1, JRKL, ZNF675, NAA15, CTC1, H2AC12, MDN1, OSBPL1A, SUSD1, PRKCA, CAPZB, METTL8, ATP6V1H, CCAR1, ALOX12, MTMR12, TEKT2, ADK, GNG4, HADHA, PHF2, RC3H1, MAP4K3, HERC4, EIF2S3, PYCR2, ATXN1, PARD3B, FGD4, NEK8, CMTM8, BICD1, DDX27, MXD1, TAF1D, DEK, ERVH48-1, SYMPK, TCEA1, MAP2K1, ST6GAL1, ATP5MG, RRP12, PIPOX, WWC2, SMG1, NQO2, PDCL3, ARHGEF37, SLC44A2, STAT3, FLNB, IGF2BP3, DDX10, MCMDC2, TRAPPC6B, FAM169A, TOE1, PPP2R3C, TBCC, DNMT3A, DAG1, PANK2, ZFP82, CRLF1, SDHB, ZNF738, CFAP36, ADGRV1, ATP5PD, EP400, TPM4, CTNNA2, CCDC57, SNRPC, TMEM225B, JARID2, FNTA, EYA3, FBXO31, ELOC, PSMC3IP, TRMT10C, PARP16, TSPAN11, ADGRE2, CLEC18A, H3C8, SSH2, RNF24, CASQ2, SPRY1, CALR, A2ML1, PAICS, KMT2A, TUBB6, CYB5A, ATN1, SLC12A8, ZMYND8, ZNF33A, PMAIP1, GOLGA6C, MUTYH, KYAT3, SSBP3, NUDCD2, BACC1, PPP2R1A, RNF216, WNK2, ZNF695, CIDEA, PLEKHG6, ZNF19, LINGO2, CAMLG, ARSD, TMED2, PPP6R1, PHF11, GIPC2, RNASEH1, SF3A2, TSPAN18, KLHDC4, DDX19B, ZSWIM5, LARS1, TNFSF11, CEP83, TRA2A, GOLGA6A, CRYAA, SLC20A2, HCLS1, U2AF1, POMT2, CASP9, H4C12, PYROXD1, MYO1F, POP7, ALKBH5, SLIRP, BRD4, GNG7, SET, SLC2A14, H4C2, ITPR2, ZSWIM7, DAB2IP, MON2, RAB8A, SNURF, MID1, EPB41, KCTD2, MSH6, PPAT, RIPOR3, COX20, ZC3HC1, CRB2, NAV2, PODXL, XYLT1, H3C12, RNASEK, DTNB, ANXA9, PSMB2, VPS41, H2BC5, SF3B3, ANKRD11, TMEM70, CSTPP1, SDK2, SLC44A1, SNUPN, H2BC14, BKGD, ELF2, NSUN4, POLE3, MED12L, ANOS1, TLCD1, GEMIN7, BICRAL, PAK1IP1, SMAD2, SPATA13, FGL1, CLNS1A, KRT18, MSH2, MESD, CERS5, TTC19, NOS1AP, CEP68, RPL27A, EZH2, SDSL, PTEN, PLCG2, FAAH, TSPAN9, RBMXL1, SGSM2, DPAGT1, BRWD1, FAM222B
